Gene lists read by software from the paper's tables and supplementary files (Rummagene). Names were converted to human gene symbols, whatever the organism studied; row order is not kept.

Genes (5): ABCC5, ABCA2, ABCC1, ABCG2, ABCC3
Column: 12964_2020_Article_653.nxml--Gene
Caption: an ABI 7500 Real-time PCR System (Applied Biosystems). The primers are listed in Table **3**  Primers used for RT-PCRABCA2ABCC1ABCC3ABCC5ABCG2

Paper: PMC7583203
